Paper: PMC4583281
Source: Rummagene, which extracts columns of genes from supplementary tables. Genes are given as human symbols even where the study used another organism, and not in the table's order.

Column: pone.0139179.s008.xls-Feuil1-Supplementary_Table_2_Common_list_of_genes_upregulated_in_Basal_B_cell_lines_compared_with_Basal_A_and_Luminal_cell_lines
Caption: we performed new analyses using SAM (Significance Analysis of Microarrays) tool. As detailed in **S2 Table**  Common list of genes upregulated in Basal B cell lines compared with Basal A and Luminal cell lines from Kao et al, 2009 and Neve et al, 2006.(XLS)  Click here for additional data file
Genes (606): GLA, CAMK1, RPL5, ANXA1, TXN, LAMC1, SEC23A, TPST1, RGS20, THY1, EEF1B2, PMAIP1, TNFAIP3, GADD45A, RABGGTB, PSMA1, STAM, SNAI2, LIG4, NSMAF, SPANXA1, CSRP2, SLC6A8, MSTN, CAPZA1, PGAM1, UBE2V2, PROCR, CHSY1, SDHB, NMT2, ARHGAP11A, RPS4X, EYA1, COCH, ELK3, TFPI, COL1A1, DLC1, NRG1, ANP32B, SACS, PFN1, RDX, SERPINE1, SQSTM1, PTTG1, CELF2, PLAU, CH25H, SLC4A7, NPM3, IL6, AMPD2, TAF5, EVI5, CALU, LOX, DPP4, NT5E, MT2A, DCTD, PPIG, CSE1L, EIF5A2, NUP160, PPP3CC, CKAP4, SCML1, PPAT, PDCD5, BCAR3, ATIC, CHN1, GTF2F2, TBXA2R, PIGK, TNFAIP6, LIF, TNFRSF10B, CNOT7, RPLP2, CCNA1, EGFR, FXYD5, ELOVL1, PFAS, IL1B, MGAT4B, PTGFR, ACYP1, ADAM12, NDUFS4, RAB31, SDCBP, TCP1, DPYD, CACNA1G, CLASP2, RPL17, ACAT2, STX1A, EXT1, MVP, VAMP3, GNA15, PTPRM, PLS3, RECQL, IFNGR2, NR3C1, HOXA10, TGFBI, MFHAS1, BEX1, GNG11, ITGA4, MSRA, CCNG1, VIM, AXL, SRR, CSNK1G3, DOK1, LAMB1, PLAUR, PKD2, FZD2, EFNB3, TPI1, PPP2CB, XPO1, ACO1, COL3A1, CDH13, FLNA, CHORDC1, KIRREL1, DNAJC8, DYRK3, EPHA2, ADAMTS2, SSRP1, SRSF10, IGFBP7, CSNK1G1, PPP1R14B, ELP1, DDR2, HOXA4, PIK3C3, POLR2F, CYTIP, CTSC, COL6A2, PFKP, SALL1, HPCAL1, SH3GLB1, HAT1, DUSP7, PPAN, CRLF3, RPS9, TCF4, USP16, SLC16A7, PTDSS1, DLX2, EEF1E1, GART, MT1X, ATP10D, XRCC4, GPS2, IQGAP1, MGAT2, NME7, MINPP1, FLI1, RAB32, PHTF1, MMP2, MSLN, CHRNA9, HOXA1, NPC2, TGFB1, SP100, ATP6V1D, SLC2A3, RAF1, ATM, CDC25A, FOXD1, ST7, IL10RB, S100A3, TPM4, GJA1, QDPR, NASP, LDHB, CTSB, PEA15, SEC61B, LRRFIP2, GAR1, PRNP, EFNB2, ESD, TFE3, COL7A1, ANXA5, YARS1, LHFPL2, TPM2, EIF1AY, FADS1, TACC1, MKRN2, WBP4, CUL4B, ARPC2, BDNF, SLC26A2, ENO1, MAP1B, PLCL2, RAI14, RPL36AL, PSIP1, GAS6, SLC16A3, ABCC9, TLE4, TUBA1C, WTAP, IL11, FSTL3, C11orf24, P3H4, PDE4D, MRPS31, LIMS1, MT1H, POLRMT, MAP3K7CL, MICA, EVI2B, CDC14A, EBNA1BP2, FSTL1, JAG1, MYL9, MPP1, HS3ST3A1, PCDH7, IFRD2, CARD10, IRAK1, ABCF2, PIN4, FLRT2, DPYSL4, FST, TIMM23, SNAPC1, KLF13, FN1, ETV1, NPY, CDH11, PSMB9, ACTG1, ABCE1, RIN1, G0S2, ARHGDIA, CDH2, HSPA4, TIMM22, MMP14, BIN1, EXT2, ARPC1B, RTCA, ADSL, PLPP1, EIF2B2, ITGA3, FHL1, FBN1, HACD1, ITSN1, LGALS1, FBXL5, NXF2, PFDN2, PARVA, CLIC1, CHST3, OPTN, MYO10, PMM1, MICU1, LTBP2, CDK11A, AGPAT1, POLR2E, LUM, DNAJB4, CRYZL1, HARS1, ZYX, SOCS5, IL13RA2, SH3BGRL3, RTN4, SF3A2, CBFB, AP1S1, SGCB, EIF2S2, COL5A1, CHAF1A, GEM, DZIP1, LHFPL6, ACAT1, GFPT2, MTMR2, CAPN2, CKS2, TGFBR2, PRMT3, AQP9, MAP4, FABP5, PURA, IL7R, VPS4A, CASP8, ATP5MC3, DKK1, NNMT, MACF1, SPTBN1, RIN2, NDUFS5, CD1D, SNRPD1, MAP4K4, TGFBR3, BICD2, ETV5, AP1S2, DDX10, MSN, ACTN1, GAS1, SHOX2, HGF, GNAI2, FKBP1A, NAP1L3, GLRX, IGFBP6, CEBPD, COL5A2, THBS1, FER, RAC2, HRH1, HEXB, CDK20, IARS1, PLOD3, CCN1, SOAT1, ANPEP, CCND2, FOSL1, BMAL2, BAG2, GLRX2, VRK1, FAP, KDELR3, PALM2AKAP2, WDR3, EPHA3, PTGER2, MAT2B, COL4A1, CRTAP, SEC14L1, ILKAP, SLC20A1, DRAP1, THOP1, SLIT2, EIF5A, PTX3, CHST7, NRP1, SRPX, STK10, DR1, TUBG1, TRIP6, MAFF, RAB27A, COL6A3, WNT5B, EMP3, P2RX5, CTSZ, CAVIN1, NPY2R, COL6A1, LOXL2, ANGPT1, QKI, SPAG9, STX8, KIFC3, RARS1, NRP2, AKAP12, ADM, EVI2A, CDC14B, PTDSS2, CALD1, PTPRG, NAP1L1, BCAT1, SENP3, PTPN12, CDH6, DBN1, ITGA5, RPS28, WDR1, SF3A3, EXTL2, COL5A3, IL7, COL4A2, CD58, DDX21, AKR1B1, INHBA, PMS1, ACTR1A, SCG2, PPP4R1, PCDH9, NUP54, RRAS2, MALT1, USP22, PYGL, SLC25A12, NPC1, KCNJ15, ITGB1, NEK3, BASP1, ACVR1, PSMD1, CLIC4, DCN, CPO, PTN, SOD2, HOXA9, PNMA2, ABCC4, EGLN1, CSF3, CAV2, DPYSL2, LAMC2, SHC1, KLRC2, BTG3, PLSCR3, NFAT5, CDC20, AOPEP, SNX7, ADH5, CORO1C, TCOF1, XRCC5, BCL2A1, SRSF4, GSDME, GBE1, SMURF2, IGFBP1, EDNRA, MAGEC1, ARHGEF10, MANF, NHP2, PARVB, SLC7A11, TIGAR, FGF2, SLC12A4, NDUFA7, PHLDA1, GLI2, ATP2B1, GNAI1, ANXA2, UROD, TRPC1, CORT, SNCA, VEGFC, C1QBP, PDE4A, SNRNP70, HPS1, HSPA13, PFDN1, CAVIN2, MRPL35, SPARC, PRPS1, SLC25A15, GCLM, GTF2E2, BIRC2, ARL2, IL15, PICALM, PLP2, PLAT, MKLN1, WDR12, OSMR, SRI, RANBP1, DKK3, DHPS, SLC25A11, PSMD13, STK17A, F3, PTPN2, HHEX, PIK3CD, OGG1, KLF7, CTNNAL1, VCL, ATP1B3, TNFRSF1A, PTGS2, CAV1, ADAM19, MT1G, SMARCA1, ALDH3B1, MRPS27, LPIN1, TIMP1, AOX1, TOX, NEDD4, RPL27A, DMD, MTIF2, KLRC3, SLC2A6, TAF1A, WASHC4, AK2, NUP88, CAPG, GNB5, IL1RAP, AGPS, FUBP1, PLXNA1, TRO, EED, BMP1, FDX1, IMPA1, COPS3, ATP5F1A, SPAG7, SLC16A1, NLGN1, CDC27, UBE2E3, FBN2, ADRB2, GEMIN6, SRM
